Gene lists read by software from the paper's tables and supplementary files (Rummagene). Names were converted to human gene symbols, whatever the organism studied; row order is not kept.

Genes (7): LOX, PGR, MKI67, MAOB, AOC3, ESR1, MAOA
Column: ijms-18-02775-s001.xlsx-cbiopmutuallyexclusivity-Gene_A
Caption: Click here for additional data file

Genes (7): MKI67, MAOA, PGR, ESR1, ERBB2, MAOB, AOC3
Column: ijms-18-02775-s001.xlsx-cbiopmutuallyexclusivity-Gene_B
Caption: Click here for additional data file

Paper: PMC5751373
